Source: Rummagene, which extracts columns of genes from supplementary tables. Genes are given as human symbols even where the study used another organism, and not in the table's order.

Genes (6): C3 C7 C6 C5 C4A C2
Column: fneur-14-1217526.nxml--Unnamed_0; Table_1.XLSX-table_2_descriptives_subgroups-segment
Caption: the cranio-caudal direction at all cervical levels and in the right–left direction at C2–C4 (**Table 4**)  Interrelation of adapted spinal canal occupation ratio and motion amplitude valuesC2C3C4C5C6C7

Paper: PMC10663304
